Source: Rummagene, which extracts columns of genes from supplementary tables. Genes are given as human symbols even where the study used another organism, and not in the table's order.

Genes (7): GAPDH, IL10, IL2, IL4, IL6, RELA, TLR4
Column: v1.xml-Table_2-Gene_name

Paper: PMC13695244
